Paper: PMC4592553
Gene lists read by software from the paper's tables and supplementary files (Rummagene). Names were converted to human gene symbols, whatever the organism studied; row order is not kept.

Column: 13100_2015_Article_50.nxml--KRAB-ZFP
Caption: supported by convincing biochemical and genetic evidence, several other KRAB-ZFPs have been implicated (Table **1**)  KRAB-ZFPs reported to bind to exogenous/endogenous retroviruses and other EREsZFP809ZFP819Gm6871ZNF350ZNF175ZNF10ZNF282ZNF91ZNF93Various ZNFs
Genes (6): ZNF10, ZNF175, ZNF282, ZNF350, ZNF91, ZNF93
